Gene lists read by software from the paper's tables and supplementary files (Rummagene). Names were converted to human gene symbols, whatever the organism studied; row order is not kept.

Genes (12): IL10, IL13, IL15, IL17A, IL2, IL22, IL4, IL5, IL6, IL6R, IL7, IL9
Column: Supplementary_material-Suppl.4-s4.docx-0-Target

Paper: PMC10614570
